Source: Rummagene, which extracts columns of genes from supplementary tables. Genes are given as human symbols even where the study used another organism, and not in the table's order.

Genes (36): ENG, SERPINE1, ITGB8, TNFRSF12A, LIF, CCN1, TGM2, GLIPR1, IER3, H2AC14, ASCL1, GREM1, HSD11B1, RAB27B, TMEM158, SLITRK6, TIMP1, SCG2, NPY, H3C8, SULF2, SFMBT2, PI15, ZNF783, CHI3L1, CEMIP, SV2C, STARD4, VGF, PTX3, PTGS2, SLC6A2, TNC, CNN2, SCG3, RASA4B
Column: NIHMS1852753-supplement-Supplementary_Material.xls-Top_gene_changes-Unnamed_6
Caption: 0.05, with 488 being up-regulated and 293 being down-regulated in the thiamine-deficient group (see **Supplementary Table S1**)

Paper: PMC9744268
